Paper: PMC10576058
Gene lists read by software from the paper's tables and supplementary files (Rummagene). Names were converted to human gene symbols, whatever the organism studied; row order is not kept.

Column: 41416_2023_2397_MOESM1_ESM.xlsx-Table_S2-Unnamed_3
Caption: and 120 SNPs were utilised as IVs, whose F-statistics were all above 10 (Table **S1**)  Supplementary tables
Genes (1204): F2, ZBTB4, SELENON, PEAK1, TLCD5, TCEA3, CD82, CERS4, CLN5, MAPK7, BCL2, TAFA5, PTK2B, LPCAT1, SLC39A1, CARS2, GNG7, PTK7, DUSP4, EFNA5, HPS4, DPP9, MYLK3, NR1H3, TRIM14, EMP1, PPP1R18, NFKBIA, PSMA7, CYLD, SLC43A3, MTSS1, GALNT5, POLK, PUSL1, PTK6, SLCO4A1, GNG11, NEURL3, PITPNM2, SH2D3C, EVA1B, ITGAL, IFT172, SMG6, SHANK1, GATD3, CLU, TNXB, INPP5K, RBMS1, UBE2E1, ULK4, RALA, TP63, ITGB5, CXCR5, PXDN, NPM1, REST, ALAS1, NCMAP, ADCY9, B3GALNT1, KLC2, RAD52, TFPI2, PTPRJ, GPR55, CACNA2D4, ANXA13, RPL35, HIVEP3, ACHE, JADE2, RBM8A, DENND4A, SYNGAP1, MAN1A1, FLRT2, CCDC92, CDYL, PRDM15, SNX15, EDC3, CUTA, MFSD2B, PSMB8, DTHD1, PYCARD, SHFL, LRRC32, LRRC8D, FBXO5, ARID1A, IRX1, CCDC88B, KAT6A, UBE2Z, ASIC2, GPR39, GMDS, TNRC18, TSPAN9, SEL1L3, PSTPIP2, HK3, FYN, ATP9A, JCAD, S100A5, ATXN2, UBTD2, RRS1, PITPNM1, NFIC, TBC1D10A, BAIAP2, NCAM1, THBS1, PANK4, DPF1, ACACA, TNFRSF1B, LIME1, EFEMP2, TMCC1, KIF7, FCHO1, WDR91, ZNF608, CRYL1, COL25A1, ZC3H12A, CNR2, NRROS, CAPN3, GPR68, RPS6KA1, OR6X1, WIPF2, PRAG1, SLC45A3, APBA2, KLF16, HK1, ANKLE1, GP5, TGFBR2, CAND1, TCP11, RNF216, EIF4G1, DUS2, TIGIT, CPVL, SMAP2, PLEKHG6, AXIN1, FECH, MYO1G, VMP1, JARID2, FOXP4, SMAD3, LRRC47, PLCL2, TRAF2, FAM171A1, FCSK, ITPR1, RPAP3, BAG6, WWOX, KLF11, ARHGEF12, PARN, RHBDL3, F2RL3, NALCN, CSNK1D, PRKCH, ARID3A, DUS1L, PIK3IP1, TRIO, RIN3, SLC5A4, FBRSL1, HIC1, FHOD3, KRT1, STON2, LSM4, RGS3, TECPR2, UPF1, UNC119B, DTX1, CLUL1, RIT1, FURIN, MAG, DENND1A, CSRP1, COLEC12, OR2B6, SHC1, OXA1L, VARS1, ACOX2, HOXB2, KRT8, CCDC71, GPR162, ARHGEF25, TRPC4AP, ZNF385D, NGF, SEMA3B, GALNS, UBE2C, MEGF6, EXT1, RERE, PYROXD1, GAL3ST3, ADK, CD300A, LY6G5C, ZNF362, NR2F6, SLCO3A1, PCBP1, RNF145, GAS7, ARVCF, EPB41L3, PPP2R5C, C6orf132, BMF, DOK2, CSNK1G2, LDLRAD3, MTRFR, ADO, SGIP1, TBC1D9, ECI1, LMO7, ELOVL2, F2RL1, TNIP2, PTMS, GNPDA1, FBXL16, FCN2, TRMU, B4GALNT4, PITHD1, POP4, CSF2, APBA3, IL2RB, DYNC2I1, KAZALD1, LRRC43, CHCHD4, TAF10, TRAF3, GSE1, ZNF668, SELENOT, SIN3B, CELSR1, PPP1R13L, RHOC, FRMD4A, FGR, HMX3, DBX2, NPPA, CNP, SLC20A1, AGO2, TSEN34, TBC1D16, TSHR, CACNB2, ABCC1, BIN1, ADRA2A, SHLD1, SPATA31C1, ZEB2, ITM2C, LMNA, WLS, SLC9B2, SLC24A4, FOXD2, MAP1A, RAP1GAP2, VKORC1, AKT3, HPSE2, NADK, PODNL1, SOX13, MANF, HDGF, GALK1, FLNC, TMEM33, AP1M1, RALB, ST7, ZNF689, PRDM16, CD38, ABHD16A, BCKDK, TACC2, MIDEAS, RNF39, BATF2, MBNL2, PIM3, LYN, PAX5, CNTNAP1, ZC3H3, IGF2BP3, ABTB3, STOML2, IFT122, CRYGN, CPAMD8, HOXB3, WT1, PPTC7, TBC1D2B, SLC6A11, FOXI2, SUSD4, KCNJ11, EXOC2, TOLLIP, TRIP6, VPS52, SLC4A4, SKI, SFXN3, NFATC2, GPX1, TM4SF19, TAF1B, SH2B2, FOXJ3, LIMS1, SEMA7A, PTBP1, PTGER2, MDC1, CCDC33, MAP2K5, CD59, TEPSIN, PARD3, XXYLT1, CDK6, TNFSF14, KLHDC8B, RNGTT, TANC1, MIB2, TPK1, PODN, LOXL3, SLC25A23, TMPRSS6, RHOG, INTS1, USP22, PLEKHF1, MSMP, ABR, C4orf36, ARAP1, KDM2B, SDK1, HIF3A, BCL7A, PCF11, CD247, CROCC, PTGFRN, ACOT2, VPS25, HAP1, ATP11A, ADAMTS14, STX2, NRARP, ECE1, KRT71, PANK2, ALPI, CPNE3, PYROXD2, B4GALT1, RBM47, TBCD, IMP3, ARPC1B, ADAMTS10, ZMYND8, ZBTB46, SNX10, ZDHHC14, ALDOA, HMHB1, BIK, USP7, IFITM1, PPBP, GIT1, IL4R, GRM2, ATF4, STAC2, DOK4, NEK6, REEP4, OCLN, MOB3B, TM4SF5, MYO5C, CACNA1D, DDIT4, ESPN, SIAH3, UBASH3A, CLDND1, KIF3C, MXD3, PLEKHA6, VWF, SEZ6, SRGAP3, SCOC, GPR62, ST3GAL1, NFE2L3, NDUFS5, LGR6, TLE3, ARL4C, ZAP70, CSRNP1, EFNA1, PRDM10, SOCS3, LZTS2, FAAP20, IGDCC3, ISG15, ARHGAP21, POU3F1, CCDC80, PRKG2, OSBPL6, MYH10, TRAF7, DIABLO, BCL11A, NEURL1B, TRIM65, GRN, OSBPL5, RTL3, CHRM2, CHADL, SLC24A3, GPD2, SPTLC2, HPN, ARRB1, TP53I13, S100A4, MAP3K14, GPSM3, ANKRD11, MSI2, RPL13, NDE1, AK1, SIK2, PSD, PPP1CB, SIT1, RASA3, MCF2L, TRIL, AQP1, CLDN19, TNPO1, RAB34, NREP, MEOX1, APH1B, ACSF2, DUSP2, PAFAH1B1, CLIP3, IRF2BP1, MRO, ST6GAL2, TRIM71, SBNO2, SFSWAP, RFX1, ZNF20, DNAJC6, HUS1, ETS2, ATF3, E2F1, CENATAC, RUNX3, CAMKK1, DENND1C, LAT, LARP4B, JMJD8, SYNDIG1, SFI1, SLC29A1, MTFR1L, DTNB, TYRO3, IQSEC1, BSN, PMEPA1, ITGAM, CRTAC1, ITPK1, CAPN8, VWA7, PKM, IQCN, GGA2, QTMAN, BLOC1S3, TAP2, STXBP2, CCDC88C, RBP7, KIAA1614, DNTT, COL22A1, COLEC11, BCOR, EVC2, PXMP4, KCNAB3, ZNF747, RELT, CLDN10, CUX1, SCYL1, PPP1R9B, TIAM2, LTA, SLC43A2, RORA, DHTKD1, SPECC1, C1QTNF3, TAOK3, RELL1, RET, PIM2, REM2, CCL2, PDE3A, TP73, FAM181B, SLC2A6, SLC38A10, SPATA33, GRK5, NFATC1, NCOR2, NDUFA11, RHBDD2, GJC1, WNT8B, TRIM69, THRA, FUT6, CDC42BPB, ODC1, EOMES, CHD3, CORO2B, KLF13, RPS5, MPRIP, NCAPH, DNMT3A, ALPP, PRR29, TNFRSF4, IGLL1, CAMTA1, TREX1, MLXIP, NOS1AP, XPO6, TPM1, MT2A, CISH, LST1, HLA-E, TBC1D5, MYH9, ARF1, NSD1, ZC3H12D, JADE1, ADGRL1, IL32, NAV2, MGAT3, ADAP1, PRX, ANKRD16, PLXNB1, BSDC1, CELF1, KLF2, PRTG, SRRT, KLK1, VWCE, RCAN3, CDK20, PITPNA, IGSF9B, LAMP1, ZNF808, C10orf95, PHF19, ZC3H11A, COMMD7, PFKFB3, TNK2, BHLHE40, TRAF4, DUSP23, SULT1C2, UNC45A, ADTRP, HIPK2, PTGDR2, ARHGAP20, KCP, CYSTM1, NAT8, SPSB1, PPP1R15A, NFE2L2, SSH1, CDKN1A, PIP4K2A, RXRB, GPR15, GBP5, ITIH1, ZBTB16, KIF5C, RAPGEF1, ASAP1, PTDSS2, RPL28, P2RX1, PRKAG2, AKAP8L, RAB7A, XYLT1, ME3, LHPP, GADD45GIP1, C5AR2, MAPK13, POP7, MARCHF4, ZNF581, P4HTM, ZP1, ARHGDIA, SRSF10, HNRNPL, MED12L, HSD17B8, CFLAR, BRCA2, SYDE1, SSRP1, TRAF5, TOGARAM2, SPIB, MCC, CPA3, IL16, NRG2, ERG, MAS1L, SLFN12L, ROR1, MFHAS1, ADAMTS2, RUBCN, BAHCC1, BASP1, SERINC5, ACTB, ZNF485, RNF4, FGF2, GSTO2, PILRB, RFX7, PIP5K1C, KLF6, SPN, ASNS, ATOH8, MYO7B, ACSF3, OR6C4, FGF23, BCO1, ACSBG1, HOXA7, NOTCH1, BST2, SLC4A8, TIE1, KIF13B, NME9, HTT, EZR, TELO2, RPS18, PLAU, INPP5E, APOL3, PITPNC1, CYTIP, SEMA4B, PCDH9, RHCE, SYNGR1, SYNJ2, FBLN2, PRKCZ, TPM4, CAPZA2, UBE2G2, TOR4A, IGF2BP1, AQP12B, PPARGC1B, DKK3, SDHA, PLAT, ABI3, TRPS1, USP2, FCRLB, PARP1, NFKBIE, UXS1, ACAP3, PLD6, VPS37B, PRRT3, CD2BP2, DHRS3, BCAN, THADA, CNN3, SORCS2, ANKS1A, LOXL1, XKR6, NKX2-6, RPS6, HADH, IFITM3, TEX19, LPIN1, ZNF611, ITGA2B, GFI1, ELOVL6, ATP8A2, KRTAP5-8, EDARADD, ADORA2B, ARHGEF26, ANPEP, PDZD2, CNOT12, KLHDC4, H2BC11, MVP, RORC, SHANK2, ARMC7, APOBEC3A, NXN, DUSP6, SUSD6, PDE6G, ZFYVE21, SCD, RBM20, NTF3, PCIF1, PATZ1, ARL3, PAOX, IRF5, EGLN2, IFFO2, NADSYN1, MTURN, MPI, NRDC, TXNRD1, ZFPM1, NFKBIL1, NT5C1A, JAG2, UNC119, ACSM3, PEX10, RYBP, CLSTN1, EGLN1, RHD, SLC1A5, SORL1, SAFB, CRTC2, NWD1, SH2D7, GLOD5, TLCD1, FBXL18, PRF1, TPST1, KRTAP5-10, PACS2, SOX18, COASY, HS6ST1, ARHGAP29, PRR15, PIK3R5, RBPJ, PLXND1, SEMA4A, CFAP46, TNFRSF8, WDR18, PRSS23, CYTH4, SLC52A3, RCAN1, ZNF354B, OPRM1, NMUR1, MACROD2, FAM131A, SRRM3, CDC7, ASB2, NTPCR, EDN2, PMAIP1, PTGDR, DCTN1, ACOT7, CX3CR1, SLC37A4, WDR5, SLC18A2, RBM26, ADGRA2, ZFHX3, ELOA, LTB4R, BNIP2, PGAP3, ITGB2, FAM171A2, SLC25A45, AVPR1B, CDKAL1, TNIK, MTERF2, PGLYRP2, SLC50A1, IL7, CC2D2A, UBE2D3, MYOM1, DPM2, HSD17B14, RGS10, IL3, PABPC4, GALNT2, MED15, CBX5, DNM3, KMT2A, KIAA0513, PCGF3, BTBD19, VEGFC, SMAD6, CYP1A1, CARD11, RAB11FIP1, PHTF2, STAT4, TMEM114, ADARB1, NSMF, ARHGAP26, PATL2, TCEA2, SLC40A1, SEPTIN9, PCCA, C19orf44, DDHD1, TNN, CSF2RB, RARG, HLA-DMA, SYT2, NTAN1, SLC1A4, RUSF1, DNASE1L2, GNG12, FAM222B, ZBTB7B, SETD3, HOPX, WASF2, HMGA1, KCNA3, ACOX3, KLHL6, SFRP5, TDRD10, CREM, TMEM205, PTPRN2, CA5A, LRP5, ATP10A, GPR25, UBXN11, PLXNA2, ARHGEF3, SUMF2, TEKTL1, PLEKHG1, CREG1, GDF11, PIPOX, KSR1, TAP1, RPTOR, EEIG1, GRIK3, RXRA, FAM110A, ZFAND2B, FNBP1, KCNIP3, AKAP13, STK24, LMO1, ARID5B, RFXAP, TLL2, WNT6, ELK3, EBF3, C3orf18, HDAC4, TERT, FGF18, ZNF710, KLHDC7B, MPC2, FNIP2, CALHM2, RHOBTB2, AVP, RARRES2, ANKRD44, HNRNPF, INPP5D, DMTN, GP6, POLRMT, CNTNAP2, STIM2, ABCC4, MRPL55, SLC11A2, PELI2, PLEC, ZMIZ1, HNRNPUL1, TRIM11, POMT1, ZNRF1, LRRN4CL, ZNF267, CHLSN, MECOM, RHBG, TTLL9, TTLL1, JAML, CPNE5, SETD1B, NOTCH4, AGAP1, MS4A15, GALNT16, SLC2A1, ACVR1B, ADD3, GLIS1, TTYH1, TPI1, KIF1C, PIK3CD, ANXA4, MINK1, NWD2, TMEM51, CAVIN1, NOMO3, RASSF5, NCF4, PHF20, PHC1, SIK3, TNF, PDLIM7, CBFB, TSPAN4, SGCE, SLC19A1, BANP, FLNB, MRTO4, BMP4, MBLAC1, CSF3R, CCDC24, GTPBP2, CBFA2T3, SNAPC2, CYP26B1, PNMA1, WNK1, SMOC2, PARD6G, KMT5A, NKX6-3, TTC22, GAK, STXBP5, IL17RC, RPS6KA4, AHRR, PLEKHO2, LATS2, DGKD, SORBS1, SH2D4A, EVC, ADHFE1, PRICKLE2, ARSJ, CLASP1, STXBP4, ITPKB, ANK1, PAK4, PEBP4, DHX33, GATA3, KCNJ8, SPG11, FBLN7, CBX7, CEP135, ZBTB25, TACC1, RNF44, SRSF2, RALGDS, IFT81, MAN1C1, LIMD2, CPOX, SMIM3, FKBP1A, PTK2, TBC1D14, PLAGL1, ZIC2, LMF1, ZNF19, CTTN, CRACR2A, GNA12, LAPTM4A, CACNA1C, CHRNA5, MYOM2, SPATA31H1, ELP6, CRTC1, PLD2, HOXA4, ASCL2, SCIMP, FSIP1, WBP1L, ACTN1, ADH1C, EFCC1, MBTPS1, CCDC127, DGKA, FES, RARA, FKBP5, DLEU7, MACROD1, AK8, MAD1L1, ABTB2, PRRT1, ZBTB17, H6PD, RECQL5, HOXB4, WDR37, MAPKBP1, DBP, MOB3A, NTHL1, LRIG1, ENTPD4, TWF2, CAPZB, ETV6, GTPBP1, ECEL1, RPS3A, SLC9A3, SNED1, WIZ, POLQ, SGF29, HNRNPA2B1, LSP1, NFE2, LINGO3, DUOX1, KCNQ1, MYO1C, DLG5, METTL26, PRKAR1B, KCNN4, BABAM2

Column: 41416_2023_2397_MOESM1_ESM.xlsx-Table_S5-Unnamed_2; 41416_2023_2397_MOESM1_ESM.xlsx-Table_S6-Unnamed_2
Caption: and 120 SNPs were utilised as IVs, whose F-statistics were all above 10 (Table **S1**)  Supplementary tables
Genes (458): UXS1, PLEKHO2, DYNC2I1, LMO7, RIN3, TTLL1, SORBS1, CAPZB, FCRLB, DUSP6, MIDEAS, CACNA1C, CDK6, MDC1, TPK1, TPM1, NFKBIE, PITPNM2, ABTB2, CERS4, ZNRF1, FAM131A, STXBP5, ARID5B, HOXB3, SYNGAP1, ATP11A, TAF1B, ACSM3, SRGAP3, ITGA2B, FBRSL1, ADD3, AHRR, TRAF3, KLHDC8B, SLFN12L, LINGO3, CAMTA1, PCIF1, RPTOR, GPSM3, IFT122, SLC24A3, UBE2C, PYROXD2, TMEM51, NSMF, SMAD3, IL2RB, FAM171A2, SCD, MT2A, PARD3, EEIG1, ZNF385D, TSEN34, KDM2B, ATP10A, TMEM33, MTURN, LYN, LY6G5C, CFAP46, PRF1, KLF2, SCIMP, LRP5, CUX1, IL32, COLEC12, KCP, ACTN1, ITPR1, MINK1, CSNK1G2, ACSBG1, IQCN, GNG11, TBC1D2B, SKI, SNED1, HAP1, MBTPS1, ACOT2, SLC39A1, UBE2D3, PPP1R13L, DTNB, EFCC1, ZBTB4, ZFPM1, KRT8, HIF3A, FAM171A1, NCF4, ASNS, ARHGAP20, RNF145, PRRT3, NAV2, TNIP2, SFI1, PRDM10, TRIM65, GPR55, NDUFS5, NOS1AP, ADAMTS2, GNA12, SPTLC2, APH1B, SLC2A1, WBP1L, GALNT5, H6PD, CLIP3, DHX33, SLC20A1, LPCAT1, INPP5E, ITM2C, HOXA4, HIVEP3, ZBTB25, UBTD2, PRRT1, ITGB2, EMP1, DNM3, TOGARAM2, FLNB, PAK4, NFKBIA, CBX7, ADRA2A, BASP1, NTPCR, VMP1, ZBTB17, TMEM114, TNPO1, TOLLIP, PPP1R18, SIAH3, PIPOX, CPAMD8, CACNA1D, KLHDC7B, ABCC4, ECI1, RALA, SLCO4A1, ABCC1, CLUL1, MAPK7, PLAT, ADARB1, FNBP1, GNG12, B4GALNT4, ZNF362, NRDC, NADSYN1, TTC22, TNN, IQSEC1, LOXL1, GRK5, TSHR, TACC1, HLA-DMA, WDR37, RELT, CD38, NCMAP, RNF216, CHLSN, JAML, SOX18, PLEKHA6, SH2D3C, PFKFB3, THBS1, FGF2, CTTN, PIK3R5, MTSS1, SLC38A10, KCNN4, WT1, TELO2, MACROD1, MEGF6, OR2B6, CNTNAP2, BCL11A, GFI1, PLAGL1, PRSS23, ZC3H3, FURIN, CACNB2, TSPAN4, RPS6KA4, GAS7, MEOX1, NTAN1, SUMF2, FKBP5, TP73, TCEA2, PTGDR, SH2D4A, ADAMTS14, TPST1, CYP26B1, VARS1, STK24, SMG6, PLD6, HIC1, PRDM16, BAIAP2, CDKN1A, CD300A, PRDM15, OCLN, SH2D7, CROCC, TCEA3, ARHGEF3, GNG7, NFKBIL1, CNR2, NOTCH4, SH2B2, RCAN1, PCCA, SERINC5, FOXI2, ANKLE1, KCNIP3, RHOBTB2, MYOM2, ETS2, MAPK13, MYO1C, BHLHE40, BRCA2, WWOX, PPARGC1B, TTYH1, SLC9B2, NFATC2, SGIP1, BAG6, PRKAR1B, TMPRSS6, KMT2A, RXRB, CCDC88C, DMTN, STX2, SMAD6, SORL1, ISG15, LSP1, TP63, CLDN10, DNTT, AKAP13, PMEPA1, TNIK, ACOX3, EFEMP2, TRIM14, PYROXD1, ZC3H12D, PDZD2, RNF44, HPS4, ANPEP, ZNF354B, PIK3IP1, AKAP8L, HNRNPF, KAT6A, EFNA5, ZDHHC14, PARP1, KLF13, LRRC32, BAHCC1, ARL4C, ARHGAP29, XKR6, KIF3C, LATS2, WNK1, ABTB3, KLHDC4, SLC45A3, RBM26, TRIP6, SLC4A8, DDHD1, KRT1, CNOT12, ADAP1, SLC11A2, SELENOT, MAP2K5, RAD52, RASA3, LMO1, GPR39, ARHGEF26, PRR15, RASSF5, VWA7, FBLN2, SLC19A1, PSMA7, DUSP4, PCDH9, KLF11, CRYGN, CRYL1, ADO, ITGB5, PLD2, MAD1L1, ITIH1, NRROS, LRRC47, LIME1, IL4R, RCAN3, ADH1C, CBFA2T3, RNF39, IFITM1, ZNF608, ECE1, NR2F6, PLXND1, UBASH3A, CHCHD4, ST3GAL1, ST7, MAPKBP1, COLEC11, C5AR2, HMGA1, KLF6, MYO1G, SMIM3, GALNT2, SLC1A5, PITPNC1, HMHB1, FSIP1, XYLT1, CD247, XXYLT1, MCF2L, RHOG, TP53I13, TCP11, ULK4, RNGTT, MED15, RALB, DOK4, ZMIZ1, PCGF3, FBXL18, SUSD6, HS6ST1, TXNRD1, ANXA4, ATP9A, NFE2L2, GALNS, PANK2, ITGAL, MFSD2B, PTPRN2, CC2D2A, CCDC88B, PRR29, ZNF19, MAS1L, MTERF2, SLC52A3, CRTC1, RPAP3, ANKRD44, TPM4, PTK2B, TANC1, TBCD, MAN1A1, GP5, DLEU7, FAM110A, MYOM1, TEKTL1, GNPDA1, MAN1C1, TIGIT, NEK6, EZR, RHBDD2, C6orf132, SEMA7A, SLC1A4, ELOVL6, ST6GAL2, ARSJ, RAB34, KIF7, AVPR1B, TBC1D5, SLC9A3, CLASP1, PRKAG2, IMP3, SHLD1, CYTH4, SYNGR1, MRTO4, TLCD1, RORA, RNF4, ELK3, RPS18, ZFHX3, NPPA, KIAA1614, CHRM2, SIK2, GLIS1, HSD17B8, ARMC7, C4orf36, AKT3, PGAP3, KCNA3, PRX, DTHD1, S100A4, RBMS1, RAP1GAP2, REST, PDE6G, ACOX2

Column: 41416_2023_2397_MOESM1_ESM.xlsx-Table_S7-Unnamed_2
Caption: and 120 SNPs were utilised as IVs, whose F-statistics were all above 10 (Table **S1**)  Supplementary tables
Genes (291): WT1, PLAT, ABTB3, IQCN, SERINC5, HOXA4, ADD3, CPAMD8, ACOT2, RBM26, TBC1D2B, ARHGEF3, SLC38A10, ANPEP, GNG7, CNR2, MYOM1, CRYGN, TCEA2, PDZD2, RHOG, TPM4, DLEU7, VMP1, EFCC1, ZNF354B, RASA3, GFI1, TANC1, SCD, ST3GAL1, CRTC1, RPTOR, RPS18, RALA, SLC2A1, ARMC7, BASP1, PCDH9, CCDC88C, ADAP1, DTHD1, PCCA, RPAP3, DUSP4, CHLSN, PCIF1, MINK1, MAPKBP1, TPST1, HOXB3, GPSM3, WWOX, CCDC88B, LYN, EMP1, SUMF2, PANK2, GALNT2, RAP1GAP2, ADH1C, CLDN10, TAF1B, ACOX3, KLHDC4, MYOM2, VARS1, PRRT3, EFNA5, PARD3, GPR55, SGIP1, SPTLC2, MYO1G, SLC1A4, CFAP46, RNF44, LSP1, PLXND1, GLIS1, DOK4, KIF3C, PCGF3, ZNF608, CACNA1D, TPK1, PSMA7, TRAF3, KLF11, ULK4, PLD2, MAD1L1, UBE2D3, AHRR, MTSS1, KCNA3, RAD52, ZBTB25, PRDM10, SMIM3, LMO7, TTC22, ARL4C, REST, CAMTA1, RCAN3, ITPR1, CBFA2T3, CD247, SLCO4A1, CAPZB, FBXL18, UBTD2, AKAP13, XYLT1, NFKBIL1, EZR, TLCD1, NOTCH4, TNIK, ABTB2, FCRLB, NFE2L2, CHCHD4, FSIP1, TXNRD1, CBX7, ITGA2B, APH1B, NEK6, DNTT, C4orf36, SLC9B2, DHX33, SLC45A3, FAM131A, SELENOT, NOS1AP, LOXL1, GALNS, PITPNM2, STX2, PRDM15, MTERF2, UBASH3A, RNF145, ACOX2, RNF216, TNIP2, KDM2B, IMP3, NRDC, ST7, SRGAP3, LPCAT1, HLA-DMA, RHBDD2, HSD17B8, IL32, TOLLIP, ITM2C, COLEC12, PGAP3, CHRM2, SH2D3C, CACNA1C, ZMIZ1, FAM171A1, TP73, ETS2, TEKTL1, MAN1A1, TNN, GNA12, MED15, SLC19A1, PIK3IP1, PIPOX, NTPCR, ANKRD44, SNED1, FAM171A2, PYROXD1, PPARGC1B, HS6ST1, CTTN, ADAMTS14, PRRT1, GRK5, ABCC4, HIF3A, SLC52A3, TMEM51, ZC3H12D, PLEKHA6, ECE1, JAML, PARP1, ZNF385D, CNOT12, ZFHX3, TPM1, ZNF19, NR2F6, PRSS23, KRT8, DTNB, CROCC, KMT2A, KRT1, NRROS, HMHB1, PRR15, DMTN, SYNGAP1, KLF2, FBRSL1, HIC1, NFKBIA, HIVEP3, SLC39A1, GNPDA1, SCIMP, PFKFB3, MBTPS1, THBS1, ZNF362, ARID5B, TCP11, LINGO3, CACNB2, NFKBIE, SOX18, TTLL1, LMO1, CSNK1G2, MCF2L, SIAH3, ZC3H3, MRTO4, PRDM16, COLEC11, AKAP8L, SMAD6, ELK3, RNF4, SIK2, TBCD, PTGDR, NPPA, LATS2, TSPAN4, RNF39, TTYH1, TP53I13, RELT, MTURN, XKR6, PRX, SLC1A5, SLC24A3, BAG6, CLASP1, ATP11A, GNG12, RALB, ZDHHC14, PLD6, HMGA1, BCL11A, ARSJ, SFI1, IL4R, TRIP6, SKI, KLHDC7B, CDKN1A, ITGAL, TACC1, ARHGEF26, RASSF5, PRF1, CYTH4, RPS6KA4, DYNC2I1, PTK2B, SLC20A1, MT2A, MFSD2B, ITGB2, FLNB
